Paper: PMC13787299
Gene lists read by software from the paper's tables and supplementary files (Rummagene). Names were converted to human gene symbols, whatever the organism studied; row order is not kept.

Column: ja6c08768_si_001.pdf-19-Unnamed_0
Genes (7): C2 C3 C4A C5 C6 C7 C9
